Paper: PMC8233431
Source: Rummagene, which extracts columns of genes from supplementary tables. Genes are given as human symbols even where the study used another organism, and not in the table's order.

Column: 41598_2021_92725_MOESM1_ESM.xlsx-Table_S1-Unnamed_1
Caption: Top 500 genes from DGE (Table **S1**)  Supplementary Tables
Genes (494): A2M, ACTB, ACTG1, ACTN4, ACTR2, ACTR3, ADAM9, ADAR, AEBP1, AGR2, AGRN, AHNAK, AKR1C1, AKR1C2, ALCAM, ALDH1A1, ALDOA, ANXA1, ANXA2, ANXA5, AP2M1, APLP2, APOE, APOL1, APP, AQP1, AQP3, ARF1, ARHGDIA, ARPC2, ARPC5, ASPH, ATF4, ATP1A1, ATP1B1, ATP2A2, ATP5F1A, ATP5F1B, B2M, B4GALT1, BCAM, BCAP31, BGN, BHLHE40, BSG, BTF3, C1R, C1S, C3, CALM1, CALM2, CALR, CANX, CAP1, CAPN1, CAPN2, CAPNS1, CAVIN1, CCND1, CCNI, CCT3, CCT5, CCT6A, CD151, CD164, CD24, CD44, CD46, CD59, CD63, CD74, CD81, CD9, CDH1, CEACAM5, CEACAM6, CES1, CFL1, CLDN1, CLDN4, CLIC1, CLSTN1, CLTC, CLU, CNBP, COL1A1, COL1A2, COL3A1, COL4A1, COL4A2, COL5A1, COL5A2, COL6A1, COL6A2, COL6A3, COPA, COPB2, COPG1, CP, CSDE1, CSTB, CTNNA1, CTNNB1, CTNND1, CTSB, CTSC, CTSD, CTSH, CTSS, CTSZ, CTTN, DAZAP2, DCN, DDB1, DDOST, DDR1, DDX17, DDX3X, DDX5, DHCR24, DSP, DST, DSTN, DYNC1H1, EEF1A1, EEF2, EGFR, EIF1, EIF3E, EIF4A2, EIF4B, EIF4G1, EIF4G2, EIF5A, ENO1, EPAS1, EPCAM, EPHX1, ERGIC3, EZR, FASN, FAU, FGG, FLNA, FLNB, FN1, FOS, FSCN1, FTH1, FTL, FURIN, FUS, FXYD3, GANAB, GAPDH, GLUL, GNAS, GNB1, GNB2, GPC1, GPI, GPNMB, GPRC5A, GPX1, GPX4, GRINA, GRN, GSN, GSTP1, H1-0, H3-3B, HDGF, HDLBP, HIF1A, HLA-A, HLA-B, HLA-C, HLA-DPA1, HLA-DPB1, HLA-DRA, HLA-DRB1, HLA-E, HMGA1, HNRNPA1, HNRNPA2B1, HNRNPA3, HNRNPC, HNRNPH1, HNRNPK, HNRNPU, HNRNPUL1, HSP90AA1, HSP90AB1, HSP90B1, HSPA5, HSPA8, HSPB1, HSPD1, HSPG2, HUWE1, IFITM3, IGFBP2, IGFBP3, IGFBP4, IGFBP5, ILF3, IQGAP1, ITGA3, ITGAV, ITGB1, ITGB4, ITM2B, JCHAIN, JUP, KDELR2, KPNB1, KRT13, KRT14, KRT15, KRT16, KRT17, KRT18, KRT19, KRT5, KRT6A, KRT7, KRT8, KTN1, LAMA5, LAMB3, LAMC2, LAMP1, LAPTM4A, LAPTM4B, LASP1, LDHA, LDHB, LGALS1, LGALS3, LGALS3BP, LMNA, LPCAT1, LRP1, LSR, LUM, LY6E, LYZ, MACF1, MAL2, MCL1, MDK, MGST1, MMP14, MMP2, MSLN, MSN, MUC1, MUC5B, MYH9, MYL12A, MYL12B, MYL6, NACA, NAMPT, NAP1L1, NAPSA, NCKAP1, NDRG1, NFE2L1, NHSL3, NIBAN2, NONO, NOTCH3, NPC2, NPM1, NUCB1, NUCKS1, NUCLEOLIN, OAZ1, ODC1, OS9, P4HB, PABPC1, PAPOLA, PCBP2, PDIA3, PDIA4, PDIA6, PERP, PFN1, PGC, PGD, PGK1, PIGR, PKM, PKP1, PLD3, PLEC, PLXNB2, POSTN, PPIA, PPP1CB, PPP2R1A, PRDX1, PRDX5, PRKCSH, PRPF8, PRRC2A, PSAP, PSMD2, PTBP1, PTGES3, PTMA, PTMS, PTPRF, PTTG1IP, QSOX1, RAB7A, RAC1, RACK1, RAD21, RAN, RHOA, RNASE1, RNF213, RPL10, RPL10A, RPL11, RPL12, RPL13, RPL13A, RPL14, RPL15, RPL18, RPL18A, RPL19, RPL23, RPL23A, RPL24, RPL27, RPL27A, RPL28, RPL29, RPL3, RPL30, RPL31, RPL32, RPL34, RPL35, RPL35A, RPL36, RPL37, RPL37A, RPL38, RPL4, RPL5, RPL6, RPL7, RPL7A, RPL8, RPL9, RPLP0, RPLP1, RPLP2, RPN1, RPN2, RPS11, RPS12, RPS13, RPS14, RPS15, RPS15A, RPS16, RPS17, RPS18, RPS19, RPS2, RPS20, RPS21, RPS23, RPS24, RPS25, RPS27, RPS27A, RPS3, RPS3A, RPS4X, RPS5, RPS6, RPS7, RPS8, RPS9, RPSA, RRBP1, S100A10, S100A11, S100A2, S100A6, S100A9, SAT1, SCARB2, SCD, SDC1, SDC4, SEC61A1, SERBP1, SERF2, SERPINA1, SERPING1, SERPINH1, SET, SF3B1, SFN, SFPQ, SFTPA1, SFTPA2, SFTPB, SFTPC, SLC25A3, SLC25A5, SLC25A6, SLC2A1, SLC34A2, SLPI, SNRNP200, SOD2, SPARC, SPINT1, SPINT2, SPP1, SPTBN1, SQSTM1, SRRM2, SSR2, SSR4, ST14, STAT1, STAT3, SURF4, SYNGR2, TACSTD2, TAGLN2, TAPBP, TCIM, TFRC, TGFBI, TGM2, THBS1, TIMP1, TIMP2, TKT, TLE5, TLN1, TM4SF1, TMBIM6, TMED10, TMED2, TMEM123, TMSB10, TMSB4X, TNC, TNFSF10, TPI1, TPM3, TPM4, TPT1, TRAM1, TRIM28, TRIM29, TSPAN3, TUBA1B, TUBB, TUBB4B, TXNIP, TXNRD1, UBA1, UBA52, UBB, UBC, VCP, VIM, WARS1, WDR1, WSB1, XRCC5, XRCC6, YBX1, YBX3, YWHAB, YWHAE, YWHAG, YWHAQ, YWHAZ, ZFP36L1

Column: 41598_2021_92725_MOESM1_ESM.xlsx-Table_S1-Unnamed_2
Caption: Top 500 genes from DGE (Table **S1**)  Supplementary Tables
Genes (489): AAK1, AAMDC, AASDHPPT, ABCA1, ABCA2, ABCB7, ABL2, ADAR, ADCY7, ADGRE2, ADPRS, AHCTF1, AHNAK, AIFM1, AIG1, AJM1, AKR1A1, AKR7A2, ALG1, ALG13, AMMECR1, AMOT, ANKRD46, AP3D1, APEX1, APOD, APOOL, ARF5, ARHGAP21, ARHGAP25, ARHGEF1, ARMCX1, ARMCX3, ARMCX5, ARMCX6, ASH1L, ATG4A, ATP2B4, ATP5PB, ATP6AP1, ATP6AP2, ATPAF2, ATRAID, ATXN7, AURKAIP1, AZGP1, BAZ2A, BCAP31, BCAS2, BCKDK, BCL7C, BEND5, BEX2, BEX3, BEX4, BEX5, BLOC1S5, BPHL, BRCC3, BTAF1, BTF3L4, C1GALT1C1, C1S, CAB39L, CBL, CBY1, CCDC126, CCDC157, CCDC88A, CCDC9, CCNC, CD164, CD2BP2, CDC42, CDK17, CDV3, CENPI, CEP350, CETN2, CFAP300, CFAP36, CFDP1, CHM, CHMP4B, CHST6, CHST9, CHTF8, CIAO3, CLDN9, CLIP1, CMIP, COA3, COQ7, CPVL, CSTF2, CTXN1, CUL4B, CYP2J2, DAB2IP, DAD1, DBT, DDAH2, DDOST, DENND4B, DGCR6L, DHRS3, DHRS7B, DHX40, DNAAF2, DNAJC13, DPP8, DPP9, DTX3L, EBAG9, ECPAS, EDEM1, EFCAB11, EFHC2, EHMT1, EIF1AX, EIF3A, EIF3I, ELL, ELMOD2, ELP6, ENPP5, EOLA1, ERGIC3, ERH, ERP27, ETV3, EYA1, FAM120A, FAM199X, FAM221A, FAM234A, FAM3A, FAM3C, FAM78A, FBXW2, FDXR, FGF13, FGGY, FLYWCH2, FOXO1, FRMD4B, FUNDC1, FUZ, GATAD2B, GBF1, GCNT1, GDE1, GEMIN8, GLA, GOLGA2, GOLGA7, GPAA1, GPR107, GPRASP2, GPRASP3, GPRIN1, GPS1, GSTM5, GSTZ1, GTF2H5, GUSB, H2AJ, HACL2, HADH, HDAC8, HEG1, HELZ, HMGCL, HMGN5, HNRNPH2, HOXB7, HSBP1, IDH3G, IFT22, IFT46, IFT52, IGBP1, IL13RA1, IL17RA, IL18R1, ING4, INPP4A, INPP5E, JADE2, JAKMIP1, KATNAL1, KCNAB2, KCNC4, KLF13, KLF7, KLHDC7A, KRABD4, KRT4, LACC1, LAMP2, LAPTM4A, LARP1, LCMT1, LDOC1, LILRB3, LILRB5, LMNA, LMTK1, LRRC23, LRRC8C, LRSAM1, LY6E, LYPLA2, MAGED1, MAGED2, MAGIX, MAGT1, MAP2K6, MAP3K2, MAST3, MBP, MCRIP1, MCTS1, MDK, MED13L, MED22, MED28, MEF2D, METTL9, MID2, MIDEAS, MIEF2, MKS1, MLST8, MMGT1, MOB3A, MORF4L2, MORN2, MOSPD3, MPI, MRFAP1L1, MRPL10, MRPL28, MRPL48, MRPS28, MSANTD4, MUC20, MYL6B, MYO5A, MYO9B, NBEAL2, NCMAP, NCOR2, NDRG2, NDST2, NDUFA1, NDUFB11, NEU1, NFASC, NFKB2, NIPSNAP2, NKAP, NKRF, NLRC5, NME7, NMRAL1, NMU, NONO, NOX1, NPC1, NSD1, NSMCE1, NUBP2, NUBPL, NUP210, NUP62CL, NXT2, OCIAD1, OCIAD2, OSGEP, PAAF1, PANK3, PATZ1, PBDC1, PDE1A, PDZD11, PEAR1, PEX11G, PEX3, PGRMC1, PIEZO1, PIGU, PIK3R3, PIN4, PITPNM2, PJA1, PLCB3, PLCD4, PLEKHM3, PLPP2, PNPLA4, POLR1H, POLR2I, PPP1R1B, PPP1R26, PPP4C, PPRC1, PRAF2, PRCP, PRDM4, PRDX4, PRMT6, PRPS1, PRPS2, PSENEN, PSMA5, PSMD10, PTBP3, PTK2B, PTPN1, PUDP, QSOX2, RAB3GAP2, RALGDS, RALY, RAPGEF1, RASA3, RBMX2, RDH11, REXO2, RIBC1, RIF1, RNF113A, RNF167, RNF44, RPL10, RPL36A, RPL39, RPS20, RPS4X, RTL8A, RTL8C, RTRAF, RUBCN, RUSC2, SBNO2, SCAND1, SCOC, SDF2, SEPHS2, SERAC1, SERPINB9, SETX, SF3B5, SGF29, SH3BGRL2, SHC1, SHF, SHLD1, SIRPA, SIVA1, SLC10A3, SLC15A2, SLC23A2, SLC25A14, SLC25A44, SLC25A5, SLC25A53, SLC2A10, SLC2A6, SLC35H1, SLC36A1, SLC37A4, SLITRK6, SMARCE1, SMIM30, SNRNP25, SNRPB2, SNX12, SOD2, SPAG16, SPATA17, SPATA7, SPCS2, SPINT2, SRI, SRP14, SRPX2, SSH1, SSH2, STAG2, STEEP1, STX17, STXBP3, SUPT4H1, SVBP, SYTL4, TAF9B, TAP2, TBC1D8B, TCEAL1, TCEAL3, TCEAL4, TCEAL8, TCEAL9, TEX264, TGFBRAP1, THEM6, THYN1, TIMM8A, TLN1, TLR6, TM4SF18, TMED3, TMEM187, TMEM205, TMEM218, TMEM231, TMEM62, TMEM68, TMEM70, TMEM9, TMEM98, TMOD2, TMPRSS13, TMSB4X, TRAPPC10, TRAPPC2, TRMT2B, TSC1, TSN, TST, TTC7A, TTLL1, TTYH2, TUFM, TUT7, TXNDC12, TYMP, UAP1L1, UBB, UBE2A, UBR7, UHMK1, UNKL, UPF2, USP12, VAMP7, VAV2, VIPAS39, VKORC1, VMA21, VPS25, VTCN1, VWA1, WAPL, WASHC4, WDR44, WDR54, WFDC3, WLS, WNK1, XPO4, XRN1, YIPF6, YY1AP1, ZBED2, ZBTB11, ZBTB33, ZBTB40, ZBTB43, ZC3HAV1, ZCCHC2, ZDHHC4, ZFP1, ZFP91, ZFP92, ZMIZ1, ZMPSTE24, ZNF169, ZNF232, ZNF276, ZNF283, ZNF358, ZNF37A, ZNF572, ZNF609, ZSCAN22, ZSWIM8

Column: 41598_2021_92725_MOESM1_ESM.xlsx-Table_S1-Unnamed_3
Caption: Top 500 genes from DGE (Table **S1**)  Supplementary Tables
Genes (67): ACOX2, ADD3, AHCY, ALPK3, ANTXR2, ARHGAP12, ARHGEF38, ARID5A, ARPC2, C3orf18, CCNB2, CD2AP, CDIN1, CDK4, CELSR2, CFL2, CGN, CLDN3, CTBP2, CYB561D2, DUSP11, EIF3D, ELFN2, FBL, FEM1B, FOSL2, FRRS1, FYTTD1, GOLM1, GSK3A, GYS1, IRF6, KCTD1, KPNA4, KRT17, LRRC20, MACC1, MTPN, MUC1, NAA50, NAT1, NECTIN1, NRBP1, PERP, PGM2, PRMT1, QSOX1, RBM47, REPS1, RNF217, RPA1, RTCB, SELE, SF3A1, SF3B3, SH3BP1, SLC41A2, SMC6, SPHK1, TJP3, TOR4A, TRIM29, TSPAN15, TTC39A, TUBA1C, WTAP, XIAP

Column: 41598_2021_92725_MOESM1_ESM.xlsx-Table_S1-Unnamed_4
Caption: Top 500 genes from DGE (Table **S1**)  Supplementary Tables
Genes (144): ABHD17A, ABRAXAS1, ADM, ALCAM, ALDH3B1, AMN1, ANKLE2, AP2B1, ARHGAP12, ARHGEF38, ARL8B, BCL2L15, BCL6, BEND6, BSDC1, C9orf152, CACNA1D, CALM2, CARM1, CCNB2, CDC37, CDKN2C, CELSR2, CLIC5, CLIC6, COL7A1, CX3CL1, CYB561D2, CYP2J2, CYTH3, DCUN1D5, DDAH1, DDX39A, DGAT1, DHX36, DNAH2, DNAJB12, DNAJC16, DOCK5, DSC3, DTX4, ELFN2, EXOC8, FABP5, FAM174B, FAM227A, FANCG, FAT2, FERRY3, FGFBP1, FIRRM, FKBP4, FZD4, FZD5, GALNT12, GBE1, GMPS, GOLGA7B, GPAT4, GPC1, GPRC5A, GPRC5C, GUCY2C, H2AX, H3-3B, HACD2, HBS1L, HK1, HMGN3, HOMEZ, HSH2D, KRT14, KRT17, KRT5, KRT6A, LAP3, LCOR, M6PR, MCM5, MED30, MLPH, MUC3A, NAT1, NDUFA13, NECTIN1, NFATC3, NFYA, NIPAL3, NSL1, OVOL1, PARD6B, PCDHB2, PCNP, PFN2, PGK1, PHETA1, PHGDH, PI4KB, PITX1, PNCK, POLR3K, PPIC, PPP1R37, PRAME, PRPF19, PSME4, PTDSS1, PTDSS2, PTPRB, PTPRN2, RAD52, RBM43, RBMS2, REPS1, RNASEH2C, RNF187, RPS15A, S100A2, SCYL3, SGMS2, SHISA4, SLC6A8, SMARCB1, SMARCD3, SMKR1, SPTB, TADA2B, TASOR, TBC1D8B, TCEAL8, TFAP2A, THOP1, TMEM120B, TMEM92, TMF1, TP63, TRAK2, TUBA1C, UFD1, VPS18, VSNL1, VSTM2L, WDR18, WFDC2

Column: 41598_2021_92725_MOESM1_ESM.xlsx-Table_S2-Unnamed_1
Caption: Top 500 genes from DGE (Table **S1**)  Supplementary Tables
Genes (5): GPC1, KRT14, KRT5, KRT6A, S100A2

Column: 41598_2021_92725_MOESM1_ESM.xlsx-Table_S2-Unnamed_3
Caption: Top 500 genes from DGE (Table **S1**)  Supplementary Tables
Genes (7): ARHGAP12, ARHGEF38, CELSR2, ELFN2, NECTIN1, REPS1, TUBA1C

Column: 41598_2021_92725_MOESM1_ESM.xlsx-Table_S2-Unnamed_5
Caption: Top 500 genes from DGE (Table **S1**)  Supplementary Tables
Genes (27): AP2M1, CD63, CD9, CEACAM6, CLDN1, CNBP, DST, EIF4A2, FSCN1, GPNMB, HSPB1, JUP, KRT13, KRT15, KRT16, LPCAT1, NAPSA, PGC, PIGR, PKP1, PSMD2, RNASE1, SFN, SLC2A1, SLC34A2, TFRC, YBX3

Column: 41598_2021_92725_MOESM1_ESM.xlsx-Table_S2-Unnamed_6
Caption: Top 500 genes from DGE (Table **S1**)  Supplementary Tables
Genes (25): ALDH3B1, BCL2L15, C9orf152, CACNA1D, CARM1, COL7A1, DDAH1, DHX36, DSC3, FABP5, FAT2, GMPS, MCM5, MLPH, MUC3A, PITX1, PNCK, PTDSS1, SGMS2, SLC6A8, TMEM92, TMF1, TP63, VSNL1, VSTM2L

Column: 41598_2021_92725_MOESM1_ESM.xlsx-Table_S2-Unnamed_7
Caption: Top 500 genes from DGE (Table **S1**)  Supplementary Tables
Genes (25): ACOX2, ALPK3, CD2AP, CDIN1, CGN, FBL, FEM1B, FRRS1, FYTTD1, GOLM1, GYS1, IRF6, KCTD1, KPNA4, MACC1, NAA50, PGM2, RBM47, RNF217, RPA1, SH3BP1, SLC41A2, SMC6, TJP3, TTC39A

Column: 41598_2021_92725_MOESM1_ESM.xlsx-Table_S2-Unnamed_8
Caption: Top 500 genes from DGE (Table **S1**)  Supplementary Tables
Genes (21): ADAR, AHNAK, BCAP31, C1S, CD164, DDOST, ERGIC3, LAPTM4A, LMNA, LY6E, MDK, NONO, RPL10, RPS20, RPS4X, SLC25A5, SOD2, SPINT2, TLN1, TMSB4X, UBB

Column: 41598_2021_92725_MOESM1_ESM.xlsx-Table_S2-Unnamed_10
Caption: Top 500 genes from DGE (Table **S1**)  Supplementary Tables
Genes (6): ALCAM, CALM2, GPRC5A, H3-3B, PGK1, RPS15A

Column: 41598_2021_Article_92725.nxml--Unnamed_0
Caption: LUSC, with its higher expression corresponding to a more favorable prognosis in LUSC (Table **4**)  Kaplan Meier prognostic values of the 17 biomarkerHR (95% CIs)KRT17KRT14 (EBS4)KRT6A (K6C)KRT5S100A2TUBA1CCELSR2TRIM29REPS1PERPNECTIN1 (PVRL1)GPC1MUC1ELFN2ARHGEF38 (FLJ20184)ARHGAP12QSOX1
Genes (13): ARHGAP12, CELSR2, ELFN2, GPC1, KRT17, KRT5, MUC1, PERP, QSOX1, REPS1, S100A2, TRIM29, TUBA1C
